Paper: PMC8964550
Source: Rummagene, which extracts columns of genes from supplementary tables. Genes are given as human symbols even where the study used another organism, and not in the table's order.

Column: 10689_2021_Article_241.nxml--Gene
Caption: total of 302 women affected with invasive LBC were initially screened for PGVs in BRCA**1**  Pathogenic variants identifiedATMBRCA1BRCA2CDH1CHEK2MSH6NBNPALB2RAD50TP53
Genes (10): CHEK2, ATM, TP53, PALB2, BRCA1, BRCA2, RAD50, NBN, MSH6, CDH1
